Source: Rummagene, which extracts columns of genes from supplementary tables. Genes are given as human symbols even where the study used another organism, and not in the table's order.

Genes (12): CCL4L1 CCS GMNN GNA11 MCM9 NXN PHYHIP POM121L12 PROZ SMYD3 UVSSA WDR19
Column: 41398_2019_648_MOESM1_ESM.docx-0-Nearest_gene_annotation
Caption: of the C-C motif chemokine ligand 4 like 1 gene (CCL4L1) (see Supplementary Table **S1**)  Supplementary tables

Genes (23): BCAR1 CAPN8 DCAF12L1 DUSP9 EHBP1 GM2A LYZL4 MCF2 MED16 NFYA NUP35 OR5AS1 PPIL2 RFLNA SLC43A2 SMG5 SMS SOWAHD TAF3 TYW1B ZFP57 ZNF622 ZNF697
Column: 41398_2019_648_MOESM1_ESM.docx-1-TREATMENT_RESPONDERS_2
Caption: of the C-C motif chemokine ligand 4 like 1 gene (CCL4L1) (see Supplementary Table **S1**)  Supplementary tables

Genes (25): AFAP1 B4GALNT4 CCDC42 CHI3L1 DLGAP4 ESM1 FAR2 FGF1 GALNT9 IL1R1 JPH3 MED16 NFYA NLRP1 PDIA6 PKD1L2 SH3BP5L SLC43A2 SPSB1 STK24 THBS2 TRIL WNT7B ZFP57 ZNF697
Column: 41398_2019_Article_648.nxml--Nearest_gene_annotation
Caption: suggestive evidence was observed for an increase in methylation from T0 to T1 at cg0694**3**  Pre- (T0) to post-therapy (T1) differentially methylated CpG sites with suggestive evidence (p < 1E-5) in the patients with panic disorder stratified for responders and non-responders to a six-week cognitive-behavioral therapyIL1R1MED16JPH3ESM1TRILPDIA6THBS2PKD1L2SLC43A2FGF1CHI3L1SPSB1STK24B4GALNT4DLGAP4GALNT9MIR4417FAR2WNT7BZNF697NLRP1SH3BP5LNFYAZFP57AFAP1LOC101927437CCDC42

Paper: PMC6872551
